Gene lists read by software from the paper's tables and supplementary files (Rummagene). Names were converted to human gene symbols, whatever the organism studied; row order is not kept.

Genes (281): DTYMK RNF135 EVI2A EIF4E CENPM CCDC60 CCL4 SPNS3 TBL1XR1 PAWR FAM13B PYCR1 IGF2BP3 MCM5 NMB DNAJC10 CDC20 MPZL3 CPEB2 WNT5A NME8 TIMP3 NR4A2 PRSS23 ERCC4 SLC29A4 BYSL PDE4D RHOQ VIPR2 EIF5 DOHH GGA2 PDZRN3 VSTM5 RAB18 SLC38A2 CXCL2 MIER3 ANTXR2 PYGO1 SOX13 OXR1 HLA-DOA RGS1 LAG3 RBL1 HSPA13 CRPPA NHP2 CDT1 SLC16A2 CD83 RORA DUSP4 PSMB10 NCEH1 TOB1 ANKRD6 ZEB1 CITED4 LITAF CTDSPL2 PDGFB LIN7C LAMA4 MTHFD1 PELI2 SLC25A25 HNRNPLL FAM91A1 IKZF5 BOP1 FOXM1 CA5A KIF13B BZW2 MOB4 MRPS12 THBS2 CNGA3 MECR TGIF1 CCPG1 ANG RBPJ RB1 HBA1 PIP5K1B UEVLD GATA2 AKR1A1 ABCA13 SPOPL AGAP1 ACTN3 TKFC HEATR5A GPR141 TSPO ARMCX3 ALPL TLE6 ADA ATP4B DPP3 YPEL5 ZFYVE16 RABGEF1 GALNT4 FOS PNPLA8 CCNG2 SHOC2 CD244 BHLHE40 ZC2HC1A LONRF1 NDFIP2 LEMD3 FRS2 AEBP2 ISLR FAR2 THOC6 PLXNB1 TK1 MIXL1 MRPL23 PGM2L1 IFNG PACSIN1 SCN11A CD226 NFATC3 PODNL1 ZDHHC2 FBL UBAC2 BPIFB4 TFF2 GSTM1 PTGER4 EMB TNFRSF18 ZNF280B PKHD1 EXOC6 OAF IFIT5 DTX1 KIF13A NFAM1 POLR3H CXCL8 FBXL3 OGN TCTA RHOBTB1 CHST11 IGFBP7 GADD45B ARID2 CHTF18 NR3C1 TMEM117 PHB1 HS6ST3 ACAN MCM2 TRAT1 LGALSL CPNE8 NETO2 RUVBL1 TP53BP2 TNFRSF4 SYT11 CXCR4 MORC3 HOPX SGCE ATP8B1 SPIB RLIM CDK17 NUP210L TMEM156 TMIGD1 DNAJB13 LRRC8C FASLG SLC29A1 COQ10B RAG2 KYAT3 KLHL5 RNASEH2C CSKMT TRMT61A TP53INP1 KCNH2 MRPS26 MYBL2 PELI1 MYL6B CDCA3 GRIP2 AP1M1 IL18RAP YARS1 PDP1 MB21D2 KLF6 DAAM1 MCM4 BTBD3 ENPP5 PLK3 UGCG GPR183 MIF CHGA RNF19A TNFAIP3 JAKMIP2 AASS PRSS22 CCNL1 CENPB NUBP2 TENT4B PCK2 APCDD1 MRPS18A KIFC1 PHYHD1 AK2 SDR42E1 GINS2 POC1A PSMG4 STARD10 WNK2 EEFSEC CD69 SLC23A1 SPHKAP NCF1 RAB8B ITPRID2 IFFO2 SCN2A ARHGEF3 CDC50A ZCCHC13 FBXO33 DUSP5 ZFP36L2 ADRB2 PARP8 TRPC3 PHTF2 RMI2 FSD1L TOPORS ASB4 ESPL1 SGK1 INPP4B SIK1 PPIL4 MS4A2 RGS16 NPM3 CD320 MEIS1 FAT3 DYNC2H1 RIT1 SAPCD1
Column: srep31014-s3.xls-Differentially_expressed_genes-Gene
Caption: Supplementary Table S2

Genes (12): OSBP2 TUBA3E GGT5 PI4KA LSP1 ERLN MAD1L1 TNNT3 RECQL5 AP2A2 MYMK UBAC1
Column: srep31014-s4.xls-Genes-miRNA_in_84_Meth_sites-name2
Caption: Supplementary Table S4

Genes (7): IRF4 GATA3 RORC RUNX3 LRRC32 NFATC1 HOXA10
Column: srep31014.nxml--Gene_ID
Caption: expressed genes (FDR <0.1), 17 genes were found to be common to both datasets (**Table 5**)  List of differentially expressed genes located proximally to a differentially methylated site/regionVIPR2PYCR1DAKSTARD10CENPMEIF5GADD45BSDR42E1CA5APHYHD1THBS2

Genes (7): EEFSEC SLC29A4 VIPR2 ISLR ATP4B TNFRSF4 GATA2
Column: srep31014.nxml--DE_genes_with_neighbouring_DM_site

Genes (11): CENPM THBS2 SDR42E1 VIPR2 TKFC PYCR1 STARD10 EIF5 GADD45B CA5A PHYHD1
Column: srep31014.nxml--DE_genes_with_neighbouring_DM_region

Paper: PMC4978967
